Source: Rummagene, which extracts columns of genes from supplementary tables. Genes are given as human symbols even where the study used another organism, and not in the table's order.

Genes (51): ALDOA BCAT2 CAST CAV1 CD1D CD40 CENPC COL1A1 COL2A1 CP CPE DCN ESR1 F11R FAS FCER1G FGF10 FN1 FZD3 G6PD HBB HECTD1 HIF1A HOXA7 IGF2 IRF2 LDHA MAPKAP1 MIF MMP7 NFKBIA NOD2 NOS2 OXT PPARG PPP1R12A PRKAR1A PRPF6 PSMB7 PSMB8 PTGS1 RAC1 RPL13 SFN SLC5A8 SMAD7 TF TNC TSPO TXN TXNIP
Column: 1475-925X-12-53.nxml--Gene_symbol
Caption: and UniGene. The expression of annotated genes in each pair is shown in Table **3**  Different expression of annotated genes between the every two groupsSMAD7FCER1GCD1DG6PDEF-1SIN1VDUP1OVARMMP7COL1A1LDHAPRKAR1ACAV1F11RHBBSMCT1PPP1R12AIGFBP-2HECTD1PSMB7COL2A1IGF2IL-1βOXTPTGS1TNFαRAC1NOD2FZD3NFKBIAMIFSPRY-4TOMTXNFNHOXA7CASTERBA BETA1ESR1TNCTNCC2TFCPENOS2BCAT2HIF1AFASCPDCNALDOABBC1FGF10PBRC-METCAT-1SFNPSMB8CENP-CGROIRF2CD40PPARG

Paper: PMC3691644
